Paper: PMC7336215
Source: Rummagene, which extracts columns of genes from supplementary tables. Genes are given as human symbols even where the study used another organism, and not in the table's order.

Column: 9738567.f1.docx-0-Gene
Caption: Table S1: list of selected variants (identified in Europeans) replicated in the Pakistani population. Table S2: logistic regression analysis of all the SNPs (additive genetic model). Table S3: logistic regression analysis of all the SNPs (recessive genetic model). Table S4: functional annotation of significant SNPs  Click here for additional data file
Genes (32): JCAD HDAC9 BCAP29 HHIPL1 WDR12 MIA3 TRIB1 LPL IL6R ZC3HC1 CXCL12 KCNK5 ANKS1A KCNE2 GUCY1A1 PDGFD TCF21 MRAS PLG PCSK9 ADAMTS7 APOB UBE2Z ABO LIPA SMG6 SORT1 FLT1 PHACTR1 PLPP3 SH2B3 LDLR
